Gene lists read by software from the paper's tables and supplementary files (Rummagene). Names were converted to human gene symbols, whatever the organism studied; row order is not kept.

Genes (166): NUP155, SYCE1, STAG3, SOX15, GATA6, SPO11, HSD17B4, GATA4, LATS1, FOXK2, ERCC6, TSC2, PTCH1, ADAMTS16, CENPI, ESRRB, NOS3, ZNF729, MSH6, SOX3, MEI1, GRIP1, KNTC1, LEPR, PIWIL1, SEBOX, VCX, EIF2B4, AIRE, AMH, PGAP3, DNAH1, GDF9, MYO19, STRA8, BNC1, MARF1, TOPAZ1, BMP5, KIT, MRE11, CDC25B, PCSK5, SSH1, GHR, STAG1, SAPCD1, SPIDR, FANCL, POLG, ESRRG, MAP3K4, IRS4, REC8, SYCP2L, USP53, RAD51, CXCR4, BMPR1A, NRIP1, BMP8B, ARFGAP3, BMPR2, FOXL2, BMPER, MOGAT1, AMHR2, PCSK6, RAD50, ADAMTSL3, FANCG, LHX8, ZP1, LHX9, NUP107, TP63, PGBD3, BBS9, TOP3B, BMPR1B, PDE3A, ATG7, ATM, NR5A1, LHCGR, BRD2, DNAH6, SOHLH1, CBS, EXO1, SMC1B, RAD51C, ATG9A, BMP15, NOTCH2, PMM2, UBR2, NUP50, CYP26B1, HTRA3, NBL1, TG, PCSK1, PGRMC1, HERC1, TCF21, MCM9, ERCC2, INHBC, LAMC1, FGFR2, NEK8, UMODL1, RAD54L, FANCM, PNPLA7, DHRS11, CNOT6, DDI1, HFM1, UBR4, THBS1, TAF4B, MLH3, HARS2, COL4A6, PARP1, EIF2B2, LMNA, PADI6, TBP, MTHFR, MACF1, HK3, AOX1, PRLR, ADAMTS19, CAMSAP2, GALT, ZNF462, XPO1, RSPO1, EIF2B3, SGO2, ALMS1, SALL4, PREPL, FIGLA, FANCA, ABCC5, CCNT2, PSMC3IP, PRDM1, MCM8, IPO4, GREM1, GJA4, CDC7, ERCC6L2, FSHR, NTRK3, ADAMTS1, PTX3, NOBOX, NLRP11, TSC1
Column: 13048_2023_1151_MOESM1_ESM.xlsx-Appendix_1_Genes_identified_by-Gene
Caption: of POI genetics. Candidate genes found in this way include transcription factors (FIGLA, NOBOX, NR5A**1**)  Additional file 1. Genes identified by WES in sporadic POI. Gene list and gene function of 169 identified genes that were found by WES in sporadic POI

Paper: PMC10080932
